Paper: PMC9627172
Gene lists read by software from the paper's tables and supplementary files (Rummagene). Names were converted to human gene symbols, whatever the organism studied; row order is not kept.

Column: Table1.XLSX-Sheet1-CEACAM5
Caption: Click here for additional data file
Genes (33): AKT1, ANKRD13C, BCL2, BMF, BRMS1, CAV1, CEACAM6, CHEK2, CRYBA1, DAPK2, E2F1, IKBKG, ITGA5, ITGB1, MAP3K7, MCL1, MTOR, MYBBP1A, NOTCH1, NTRK2, PDK4, PIK3CA, PTK2, PTRH2, SIK1, SNAI2, SRC, STK11, TFDP1, TLE1, TLE5, TSC2, ZNF304
